Source: Rummagene, which extracts columns of genes from supplementary tables. Genes are given as human symbols even where the study used another organism, and not in the table's order.

Genes (85): ALG14 ANGPTL5 ARHGEF6 ARL15 ARL6IP6 ARMC10 ATL2 ATP9B ATXN2 BBS5 BMP2K BOLA3 CAND1 CCDC83 CDKL1 CFAP43 CKS1B CRYZ CUL5 DAZL DDX6 DNAJC13 DNASE2B EHMT1 EIF2AK2 FANK1 GPR65 H3-5 HDAC5 HMGN2 HNRNPC IL23R INTS13 ITFG1 LY6G5C MAP4K5 MRPL37 MXI1 NAA15 NEK3 NPIPA1 NPY1R NRK OAT OLFML2B OR1E1 OR2G3 OXSR1 PARL PCED1A PIP5K1A POLR2K POM121C PPP4R3B PPP5C PRPF3 PSG5 RPL26L1 RPL39L RTF1 SEC24B SENP6 SGIP1 SIN3A SMARCE1 SMC4 SNX32 SPDL1 SREK1 SWT1 TBC1D7 TBXAS1 TRIM59 U2SURP UFM1 USP15 VNN1 VPS41 WNK1 XKRX ZC3H8 ZDHHC15 ZFR ZFYVE16 ZNF683
Column: Table_2.xlsx-mRNA-GeneSymbol
Caption: Supplementary Tables S1, **S2**  Click here for additional data file

Paper: PMC6187303
